Paper: PMC12004798
Source: Rummagene, which extracts columns of genes from supplementary tables. Genes are given as human symbols even where the study used another organism, and not in the table's order.

Column: 12864_2025_11536_MOESM2_ESM.xlsx-Table_S12-Unnamed_1
Genes (2040): A1BG, AARS1, ABCA13, ABCA2, ABCB8, ABCB9, ABCF3, ABHD12, ABHD15, ABHD17A, ABO, ABR, ABTB2, ACAD8, ACAP3, ACE, ACOT2, ACOT4, ACOT7, ACOX3, ACP1, ACR, ACSL1, ACTL6B, ADA2, ADAM15, ADAM33, ADAM8, ADAMTS1, ADAMTS13, ADAMTS7, ADCK1, ADCK5, ADCY1, ADCY5, ADGRA1, ADGRA2, ADGRD2, ADM2, ADPRS, ADRM1, ADSS1, AFAP1, AFAP1L2, AFDN, AFF1, AFF3, AFF4, AFG1L, AFG3L2, AGAP1, AGAP3, AGO3, AGPAT2, AHNAK2, AIFM3, AIG1, AIRE, AJM1, AKNA, AKR1E2, AKT1, ALDH1A3, ALDH1L1, ALDH3B1, ALDH5A1, ALG3, ALG5, ALG9, ALK, ALKAL2, ALPK1, AMBRA1, AMIGO3, AMN, AMPD3, ANAPC2, ANGPT2, ANKH, ANKMY1, ANKRD13B, ANKRD13D, ANKRD23, ANKRD31, ANKRD34B, ANKRD39, ANKRD54, ANKRD63, ANKRD65, ANKRD9, ANKS3, ANKS6, ANTKMT, ANXA5, AOPEP, AP1B1, AP2A2, AP2M1, AP5B1, AP5Z1, APBA2, APBB1, APC2, APCDD1, APEH, AQP12A, AQP3, ARB2A, ARC, ARF1, ARFIP2, ARHGAP1, ARHGAP19, ARHGAP22, ARHGAP29, ARHGAP30, ARHGAP33, ARHGAP39, ARHGAP44, ARHGEF10, ARHGEF10L, ARHGEF12, ARHGEF17, ARHGEF19, ARHGEF4, ARHGEF40, ARHGEF5, ARHGEF7, ARID3C, ARID4A, ARK2C, ARL4A, ARL6IP4, ARL8A, ARPC1A, ARPC1B, ARTN, ARVCF, ASAH1, ASB16, ASB5, ASCC3, ASH1L, ASIC3, ASMT, ASMTL, ASNS, ASPG, ASPHD2, ASPN, ATAD2B, ATAD3A, ATF2, ATF7, ATG101, ATG13, ATG4B, ATG9B, ATOSA, ATP10A, ATP11A, ATP13A2, ATP13A3, ATP5MF, ATP6V0B, ATP6V1F, ATP8B3, ATXN7L2, ATXN7L3, AURKAIP1, B3GAT1, B3GAT2, B4GALNT3, B4GALT2, BACH1, BAG2, BAHCC1, BAIAP2, BAIAP2L1, BAIAP3, BANP, BCAR1, BCL2, BCL9L, BEND3, BEST2, BEST4, BET1L, BHLHA15, BICDL1, BIN1, BIVM, BLOC1S1, BMI1, BMP6, BNC2, BOC, BOD1L1, BOK, BOP1, BORCS5, BPHL, BPTF, BRF2, BRI3, BRICD5, BSG, BSN, BTBD19, BTBD9, BTD, BUD31, C1GALT1, C1QTNF12, C1QTNF9, C2CD4D, C8G, CA13, CA2, CA3, CA5A, CAB39L, CABIN1, CABLES2, CACNA1C, CACNA1I, CACNA1S, CACNG1, CACNG4, CADPS2, CALM1, CALY, CAMK2B, CAMK2G, CAMK2N2, CAMK4, CAMLG, CAPN10, CAPN15, CAPN5, CAPN7, CARD10, CARD9, CARNS1, CARS2, CASKIN1, CASZ1, CATSPERB, CATSPERD, CATSPERQ, CBL, CCDC127, CCDC136, CCDC142, CCDC154, CCDC157, CCDC188, CCDC196, CCDC57, CCDC68, CCDC78, CCDC88C, CCDC92B, CCDC9B, CCL27, CCNC, CCNF, CCNL2, CCT6A, CCT7, CD151, CD177, CD63, CDAN1, CDC16, CDC25B, CDC34, CDC42, CDC42BPB, CDC42EP4, CDC42EP5, CDC45, CDCA4, CDH20, CDHR1, CDHR2, CDK5, CDKN2A, CDKN2B, CDR2L, CDX2, CECR2, CELF1, CELF2, CELSR2, CEND1, CENPB, CENPP, CENPV, CEP76, CERK, CFAP100, CFAP410, CFAP97, CFAP99, CHADL, CHAMP1, CHCHD1, CHCHD2, CHCHD6, CHD2, CHD7, CHID1, CHKA, CHMP2A, CHMP4C, CHORDC1, CHRD, CHRM4, CHST13, CHST6, CIAO3, CIC, CIDEA, CIMAP1A, CIMAP1B, CIMAP1D, CIMIP2A, CLBA1, CLCN2, CLCN3, CLCN7, CLDN16, CLDN20, CLDN5, CLEC18C, CLEC2L, CLEC5A, CLIC3, CLPTM1L, CLUH, CLYBL, CMIP, CNDP2, CNIH2, CNN1, CNNM3, CNTF, CNTFR, COBL, COCH, COG4, COG5, COL11A1, COL17A1, COL18A1, COL27A1, COL6A1, COL6A2, COL8A2, COLGALT2, COMMD10, COMMD3, COMT, COMTD1, CORO1B, CORO6, CORO7, COX4I2, CPAMD8, CPSF1, CPSF4, CPTP, CRACR2B, CRB2, CRIP2, CRKL, CROCC, CROCC2, CRTC2, CRY2, CRYAB, CSRP1, CTDP1, CTRB1, CUEDC1, CUX1, CUX2, CXCL3, CXCR5, CXXC4, CXXC5, CYP11B1, CYP21A2, CYP26B1, CYP2E1, CYREN, CYSRT1, CYTH3, DAGLA, DAPK2, DBNDD1, DBNDD2, DBNL, DCAF15, DCAF6, DCHS1, DCLK2, DCP2, DCST1, DCTD, DCTN3, DDHD1, DDRGK1, DDX46, DEF8, DEFB1, DEFB4A, DEGS2, DENND1A, DENND1B, DENND2D, DENND3, DENND4B, DENND4C, DENND6B, DEPTOR, DGAT1, DGCR2, DGCR6L, DGCR8, DGKQ, DGKZ, DHX32, DIAPH3, DIP2C, DIPK1C, DIS3L2, DISP2, DIXDC1, DLL1, DLX1, DLX2, DLX5, DLX6, DMBX1, DMC1, DNAAF8, DNAAF9, DNAI2, DNAJB8, DNAJC21, DNAL1, DNASE1L2, DNLZ, DNMT3A, DOCK2, DOCK6, DOK7, DOP1B, DPH1, DPH2, DPP6, DPY19L1, DPY30, DPYSL4, DRC4, DSG2, DSG3, DTNBP1, DTX2, DTX4, DTYMK, DUOX1, DUOX2, DUOXA1, DUOXA2, DUS1L, DUS3L, DUS4L, DUSP16, DUSP28, DUSP4, DUSP8, DVL1, DVL3, DYNLT4, DYSF, E2F1, E2F2, E2F5, E4F1, EBF3, ECE2, ECHS1, ECI1, ECM2, ECSIT, EDF1, EEF1D, EEFSEC, EFHB, EFNA3, EFNA4, EFNA5, EGFL7, EGR1, EGR4, EHBP1L1, EHD4, EIF4E1B, EIF4E3, EIF4G1, EIF4G3, EIF5A, EIF5B, ELAC2, ELF3, ELFN1, ELL, ELOF1, ELOVL2, EMILIN2, EMILIN3, EMP2, EMX1, EMX2, EN2, ENTREP2, EP300, EPB41L4A, EPC2, EPHA2, EPHA8, EPHB3, EPPK1, EPS8L1, EPS8L2, ERF, ERFE, ESPN, ESPNL, ESS2, ETNK2, EVI2A, EVI2B, EVL, EVX1, EVX2, EWSR1, EXOC7, EXOSC6, EXOSC8, F2RL3, F7, FAAP100, FAM110C, FAM120B, FAM131A, FAM131C, FAM149A, FAM168B, FAM171A1, FAM180B, FAM184A, FAM53B, FAM89B, FANCA, FANCC, FANCE, FANCI, FASN, FASTK, FAT1, FBH1, FBRSL1, FBXL16, FBXL17, FBXL2, FBXL6, FBXO41, FBXO43, FBXO47, FBXW5, FBXW9, FCHSD2, FCSK, FDXACB1, FER, FES, FEZF1, FGD5, FGF18, FGF2, FGF22, FGF9, FGFRL1, FHDC1, FHIP1A, FIGN, FIZ1, FKBP7, FKBP9, FLNC, FNIP2, FOSL2, FOXA1, FOXC2, FOXG1, FOXH1, FOXI1, FOXK1, FOXL1, FOXL2, FOXO3, FRG1, FRMD1, FSCN1, FSCN2, FSTL3, FTCD, FUCA2, FUOM, FURIN, FUT6, FUT7, G2E3, GAB2, GAL3ST2, GALNT12, GALNT2, GALR2, GALR3, GALT, GAREM2, GAS2L1, GAS2L2, GAS6, GATA2, GATA3, GATA4, GATAD1, GATB, GATD1, GBP2, GBP4, GBP5, GBP6, GCA, GCAT, GCN1, GDF7, GET3, GFRA4, GFUS, GGACT, GGH, GGT1, GGT5, GIGYF1, GIMAP4, GIMAP7, GIMAP8, GIT1, GJA3, GJB2, GJB6, GJC2, GLB1L2, GLB1L3, GLIS1, GLIS2, GLS, GMDS, GML, GNA13, GNAL, GNAS, GNB1, GNB1L, GNB2, GNPTG, GP1BB, GPAT4, GPATCH8, GPHN, GPLD1, GPR132, GPR135, GPR146, GPR152, GPR153, GPR17, GPR20, GPR26, GPR27, GPR35, GPR37L1, GPRC5C, GPRIN1, GPS1, GPS2, GPSM1, GPT, GPT2, GRAMD1A, GRAMD4, GRIA4, GRIN1, GRK2, GRM8, GRTP1, GSC2, GSDMD, GSE1, GSK3A, GTF2I, GTPBP6, GUK1, GZMH, GZMM, H1-8, HAGHL, HAND2, HAPLN3, HCN2, HDAC10, HDHD5, HELZ, HES2, HES3, HEY2, HGFAC, HGSNAT, HHAT, HIC1, HIC2, HID1, HIRA, HIVEP1, HLF, HM13, HMCN2, HMG20A, HMGB1, HMGCLL1, HOOK2, HOOK3, HORMAD2, HOXA1, HOXA10, HOXA11, HOXA13, HOXA2, HOXA3, HOXA4, HOXA5, HOXA6, HOXA7, HOXA9, HOXB3, HOXB4, HOXB5, HOXB6, HOXB7, HOXB8, HOXB9, HOXC10, HOXC11, HOXC12, HOXC4, HOXC5, HOXC6, HOXC8, HOXC9, HOXD1, HOXD10, HOXD11, HOXD12, HOXD13, HOXD3, HOXD4, HOXD8, HOXD9, HPF1, HPN, HPS1, HPS4, HPSE2, HPX, HROB, HS1BP3, HS3ST5, HS6ST1, HSF1, HSP90AB1, HSPA12B, HSPB2, HSPB6, HSPB7, HSPBP1, HSPG2, HTR2B, HTRA3, IBA57, ICE1, ICMT, ID1, ID3, IDUA, IFIH1, IFITM5, IFT122, IFT140, IGDCC3, IGDCC4, IGF1R, IGF2R, IGFN1, IGSF8, IKBKB, IKBKE, IL11RA, IL15RA, IL17RA, IL34, IL7, ILK, ILKAP, ILRUN, IMPA1, IMPA2, IMPDH1, IMPG2, INAFM2, INAVA, INCENP, ING1, INO80B, INPP4B, INPP5A, INTS1, INTS10, INTS11, IPO13, IQANK1, IQCE, IQCF2, IQCF6, IQSEC1, IRF5, IRGQ, IRX4, ISL1, ISYNA1, ITGA7, ITGB1, ITGB3, ITM2B, ITPA, JAG1, JAKMIP3, JARID2, JCAD, JKAMP, JMJD7, JMJD8, JRK, KANK2, KAT2B, KATNB1, KBTBD11, KBTBD13, KBTBD4, KCNG2, KCNH1, KCNH2, KCNH6, KCNH8, KCNIP3, KCNJ9, KCNK10, KCNK5, KCNK7, KCNMB3, KCNQ1, KCNQ4, KCP, KCTD11, KCTD21, KCTD8, KDM2A, KDM3B, KDM5B, KDSR, KIAA0513, KIAA1217, KIAA1549, KIAA1614, KIF13B, KIF14, KIF17, KIF19, KIF1A, KIF21B, KIF25, KIF26A, KIF26B, KIF7, KIFC2, KIFC3, KISS1, KLC1, KLC2, KLF13, KLF16, KLF3, KLHDC7A, KLHDC8A, KLHL17, KLHL25, KLHL30, KLHL33, KLHL42, KLRG2, KMT2C, KNL1, KRTAP4-7, KRTCAP3, KSR1, L3HYPDH, L3MBTL2, LAD1, LAIR1, LAMA5, LAMP1, LAMP5, LBX2, LCN12, LDLRAD4, LENG8, LENG9, LFNG, LGR6, LHFPL2, LHPP, LHX3, LHX4, LHX9, LIG3, LIMS2, LIN37, LIPF, LMBR1, LMBRD1, LMF1, LMF2, LMLN, LMTK1, LMTK2, LMX1B, LPAR1, LPCAT1, LPCAT2, LPIN2, LPIN3, LPXN, LRBA, LRFN4, LRIG1, LRIT1, LRIT2, LRP1, LRP1B, LRRC1, LRRC14, LRRC14B, LRRC24, LRRC26, LRRC3, LRRC46, LRRC75A, LRRC8D, LRRCC1, LRRK1, LSP1, LTBP2, LY6D, LY6K, LYNX1, LYPD2, LYPLA1, LZTR1, MAB21L4, MAD1L1, MADCAM1, MADD, MAFA, MAFK, MAMDC4, MAN2A2, MAN2C1, MANSC4, MAP3K11, MAP4K3, MAP7D1, MAP9, MAPK1, MAPK11, MAPK12, MAPK15, MAPK4, MAPK8IP1, MAPKBP1, MAPRE2, MARCHF1, MARCHF10, MATR3, MBD2, MBP, MC1R, MCAT, MCC, MCF2L, MCM3AP, MCPH1, MCRIP2, MDK, MEF2A, MEI1, MEIOB, METAP1D, METRN, METTL21C, METTL26, MFAP2, MFGE8, MFN1, MFSD11, MGAM, MGMT, MGRN1, MICAL1, MICALL2, MICU2, MIDEAS, MIOX, MIPEP, MISP3, MKRN2, MKRN3, MKX, MLLT10, MLPH, MLST8, MMP15, MMP16, MMP28, MMRN2, MNT, MOB2, MOGS, MOK, MPC2, MPG, MPPE1, MPRIP, MRC2, MRGPRG, MROH1, MROH2A, MROH6, MROH8, MRPL10, MRPL13, MRPL15, MRPL20, MRPL36, MRPL40, MRPL53, MRPL55, MRPL58, MRPS35, MRS2, MRTFA, MSI2, MST1, MT1A, MT1E, MT2A, MT3, MTA1, MTARC2, MTBP, MTG1, MTHFD2L, MTHFSD, MTMR3, MTMR4, MTRES1, MTSS2, MXD4, MXRA8, MYBPC3, MYLK4, MYO10, MYO19, MYO7A, MYO7B, MYOM2, MYRF, MYT1L, MZF1, NACC2, NAPRT, NAXD, NBAS, NCAPD3, NCAPH2, NCBP2, NCBP2AS2, NCK2, NCOA3, NCOR2, NDOR1, NDST2, NDUFAF5, NDUFS3, NDUFS6, NDUFS8, NECAB3, NECTIN4, NEDD4L, NEIL1, NEK7, NELFA, NELFB, NEU4, NEURL1, NEURL4, NEUROD1, NEUROD2, NEUROG2, NF1, NFKBIA, NFKBIE, NGFR, NHLRC4, NHSL3, NINJ2, NISCH, NKX2-3, NKX3-2, NKX6-2, NKX6-3, NLGN1, NLGN2, NLK, NLRP2, NLRP6, NOBOX, NOC2L, NOL6, NOS3, NOTCH1, NOTCH3, NOTO, NPDC1, NPEPL1, NPEPPS, NPRL3, NPY5R, NR1D2, NR2C2, NR2F1, NR2F2, NR4A1, NR5A1, NRBP1, NRBP2, NRDE2, NRG3, NRTN, NSD1, NSD2, NSF, NT5DC2, NTN1, NTN3, NTNG2, NTPCR, NUCB2, NUDT16L1, NUP210, NUP98, NXPH4, OGFOD2, OGN, OLFM1, OMD, OMG, ONECUT3, OR2AG1, OR2AG2, OR2L2, OR4D1, OR4D2, OR52N2, OR5AS1, OR5M11, OR5M3, OR5M9, OR6C76, OR6V1, OR7A10, OR9A2, OR9A4, ORM1, OSBP, OSBP2, OSBPL10, OSBPL5, OSBPL7, OTOP2, OTOP3, OTUD1, OTULIN, OVCA2, OVOL1, P2RY6, PACS1, PACS2, PACSIN1, PAFAH1B1, PAFAH1B3, PAIP2, PAK6, PALLD, PALM3, PAM16, PANX2, PAOX, PARD3, PARP10, PASK, PATL1, PAX3, PAXIP1, PAXX, PBRM1, PC, PCCA, PCDHA13, PCDHA2, PCDHA3, PCDHA4, PCDHGA3, PCDHGA5, PCDHGC3, PCGF1, PCIF1, PCNT, PCNX2, PCNX3, PCSK4, PDAP1, PDCD1, PDCD6, PDE10A, PDE8B, PDLIM2, PDSS2, PDX1, PEG3, PER2, PERM1, PEX14, PFKFB3, PFKL, PFKP, PGAM2, PGAP3, PGGHG, PGP, PGR, PHACTR3, PHF2, PHF20L1, PHF21A, PHF21B, PHGR1, PHKG1, PHLDA3, PHLDB1, PHLPP1, PHPT1, PI4KA, PIDD1, PIGL, PIGQ, PIGW, PIGZ, PITPNM2, PITRM1, PITX2, PIWIL4, PJVK, PKD1, PKP1, PLA2G12A, PLA2G4B, PLCB2, PLCG1, PLCL2, PLCXD1, PLD4, PLEC, PLEKHA3, PLEKHA7, PLEKHB2, PLEKHG3, PLEKHG5, PLIN1, PLK3, PLSCR3, PLXNA1, PLXNB2, PLXND1, PNMA1, PNMT, PNPLA2, POC5, PODXL, POGK, POLH, POLN, POLR2H, POLR2K, POLR2L, POLR3E, POLR3K, POLRMT, POPDC3, PPIE, PPIL2, PPM1F, PPM1G, PPP1CA, PPP1R12B, PPP1R12C, PPP1R13B, PPP1R16A, PPP1R1B, PPP2R1B, PPP3CC, PPP6R1, PPP6R2, PRADC1, PRAP1, PRDM13, PRDM6, PRDM9, PRELID3A, PRKACA, PRKCA, PRLH, PRODH, PROK2, PROSER3, PRR22, PRR33, PRR35, PRRT4, PRSS57, PSCA, PSEN2, PSENEN, PSMA3, PSMB1, PSMC1, PSMC3, PSMD1, PSMD13, PSMD2, PSMD7, PSMG2, PSMG4, PTCD1, PTCH2, PTGDS, PTP4A3, PTPMT1, PTPN21, PTPN7, PTPRC, PTPRCAP, PTPRH, PTPRN2, PTX4, PUF60, PUM2, PUSL1, PXDC1, PXDN, PXMP4, PXN, PYCR2, PYCR3, PYGB, PYROXD2, QSOX1, QSOX2, QTGAL, R3HDM2, RAB11FIP4, RAB17, RAB1B, RAB23, RAB26, RAB30, RAB35, RAB40C, RAB5A, RAB6B, RABEP1, RABL6, RAD52, RADIL, RAF1, RAI14, RALGPS1, RANBP1, RANBP17, RANGAP1, RAP1GAP, RAP1GAP2, RAP2A, RAPGEF2, RAPSN, RARA, RARB, RASAL3, RASL10A, RASL10B, RASL12, RASSF5, RBBP8NL, RBIS, RBL1, RBM33, RBM5, RBM6, RBPJL, RBPMS2, RCE1, RDH10, RDH5, RDX, RECQL4, REEP2, REEP6, RELA, RELT, REN, REPIN1, RERE, RET, REV1, REXO1, REXO4, RFFL, RFLNA, RFTN1, RFX1, RGMA, RGMB, RGR, RGS19, RGS9, RHBDF1, RHBDL1, RHOF, RHOT2, RHPN1, RIC8A, RNF11, RNF123, RNF126, RNF130, RNF152, RNF170, RNF208, RNF214, RNF215, RNF220, RNF224, RNF32, RNF43, RNF44, RNPEP, RNPEPL1, RNPS1, ROCK1, RORC, RPL10A, RPL7, RPL7A, RPLP0, RPLP2, RPP25L, RPS21, RPS5, RPS6KA5, RPS6KB2, RREB1, RRP8, RTKN, RTN4R, RTN4RL1, RTP5, RUNX3, RUVBL1, SACK1H, SALL3, SAMD11, SATB1, SATB2, SBF1, SBF2, SBSPON, SCARF2, SCFD1, SCGB1C1, SCLY, SCMH1, SCN1B, SCNN1D, SCO2, SCRIB, SCRN2, SCRT1, SCX, SDC4, SDCCAG8, SDHA, SDK1, SEC14L2, SEC22A, SEC24A, SEC61A1, SEL1L2, SELENOO, SEMA4C, SENP7, SEPTIN4, SEPTIN5, SERPINB1, SERPIND1, SERTAD2, SETD1B, SETDB2, SFMBT2, SFT2D1, SFXN5, SGPL1, SGSM2, SGSM3, SH2B2, SH2B3, SH2D5, SH3BP5, SH3GL2, SH3PXD2A, SH3RF1, SH3RF3, SH3TC1, SH3YL1, SHANK2, SHANK3, SHC2, SHF, SHISA8, SHMT2, SHOX, SIGLEC1, SIGMAR1, SIK2, SIK3, SIN3B, SIPA1, SIRPB1, SIRT3, SIVA1, SIX3, SKIDA1, SLC10A5, SLC15A1, SLC19A1, SLC22A16, SLC22A23, SLC25A1, SLC25A22, SLC25A26, SLC25A29, SLC25A4, SLC25A47, SLC25A6, SLC26A1, SLC27A5, SLC29A1, SLC29A4, SLC33A2, SLC34A3, SLC35B2, SLC39A1, SLC39A13, SLC39A4, SLC3A2, SLC41A3, SLC45A1, SLC45A4, SLC4A11, SLC4A2, SLC4A7, SLC52A2, SLC66A2, SLC67A2, SLC6A16, SLC6A18, SLC6A19, SLC7A5, SLURP1, SMAD9, SMAP1, SMARCA2, SMC1B, SMCHD1, SMG6, SMIM41, SMO, SMYD2, SMYD5, SNAPC4, SNCB, SNCG, SNRNP25, SNTB1, SNX18, SNX6, SOBP, SORBS3, SORCS3, SOX13, SOX18, SP6, SPAG1, SPAST, SPATA13, SPATA22, SPATA2L, SPATA7, SPATC1L, SPATS2, SPCS3, SPDEF, SPDYC, SPEF1, SPEM1, SPEN, SPI1, SPIRE1, SPIRE2, SPMIP1, SPRN, SPTB, SPTBN5, SPX, SREBF2, SRGAP2, SSBP4, SSH3, SSNA1, SSR1, STAB1, STARD13, STARD3, STARD4, STK25, STK3, STK32C, STK33, STKLD1, STPG3, STRA8, STRN3, STT3B, STUB1, STX11, STX16, STX6, SUFU, SUMF2, SUPT3H, SUPT4H1, SURF1, SURF2, SURF4, SUSD2, SWAP70, SYBU, SYCE1, SYNM, SYPL2, SYS1, SYT2, SYT5, SYT8, TACC2, TADA1, TAF10, TAF3, TAFA5, TALDO1, TAMALIN, TANC1, TANC2, TANGO2, TANK, TAS1R3, TAS2R38, TBC1D10C, TBC1D22A, TBC1D24, TBC1D2B, TBC1D5, TBC1D9B, TBCD, TBP, TBX1, TBX15, TBX2, TBX4, TC2N, TCAP, TCEA1, TCEA2, TCF25, TCIRG1, TEAD3, TEAD4, TECPR1, TECPR2, TEDC1, TEKT2, TELO2, TENM3, TENT4A, TEP1, TERT, TET3, TEX101, TFAP2B, TFB1M, TFR2, THAP4, THBS2, THEM6, THEMIS2, THPO, THYN1, TIAM2, TICRR, TIGD5, TIMM10B, TLK2, TLX2, TMA16, TMEM117, TMEM121, TMEM130, TMEM131L, TMEM140, TMEM151B, TMEM170A, TMEM179, TMEM184A, TMEM203, TMEM204, TMEM210, TMEM231, TMEM240, TMEM242, TMEM253, TMEM256, TMEM266, TMEM275, TMEM278, TMEM64, TMEM65, TMEM86B, TMEM9, TMEM95, TMUB1, TMUB2, TMX3, TNFRSF11A, TNFRSF13C, TNFRSF19, TNFRSF25, TNK1, TNK2, TNNI1, TNNI2, TNNI3, TNNT1, TNNT2, TNNT3, TNPO2, TNRC18, TNRC6C, TNXB, TOM1, TONSL, TOP2B, TOP3B, TP53I13, TP53TG5, TPGS1, TPP1, TPP2, TPRN, TRABD, TRAF2, TRAF3, TRAF7, TRAM2, TRAPPC3, TREH, TRIM25, TRIM28, TRIM3, TRIO, TRIR, TRMT2A, TRPC3, TRPM2, TRPM4, TRPS1, TRPV2, TRRAP, TSEN15, TSNARE1, TSPAN17, TSPAN33, TSPAN4, TSPEAR, TSPO, TSPOAP1, TSR3, TSSK1B, TSSK2, TSTD1, TTC23, TTC28, TTC39A, TTC6, TTC7B, TTC9, TTLL12, TTPA, TTYH1, TTYH3, TUB, TUBB2A, TUBB3, TUBB4B, TUBB6, TUBGCP2, TUBGCP6, TULP1, TULP4, TWF1, TWIST2, TXNDC5, TXNRD2, UBAC2, UBALD1, UBAP1L, UBB, UBE2E2, UBE2E3, UBE2G1, UBE2I, UBE2J2, UBE2M, UBP1, UBR2, UBR4, UBTF, UFD1, UGT1A6, UNC80, UNKL, UPF3A, UPK3B, UPK3BL1, UPP1, URAD, URB1, URI1, UROC1, UROS, USF1, USH1G, USH2A, USP25, USP35, USP37, USP42, VAC14, VASN, VAV2, VDAC2, VIL1, VIPR2, VPREB1, VPS13B, VPS13C, VPS26B, VPS28, VPS8, VPS9D1, VWA1, VWA2, VWA5B2, VWA8, VWC2, WASF1, WBP1, WDR17, WDR20, WDR24, WDR54, WDR91, WEE1, WFIKKN1, WIZ, WNK1, WNT9A, WRNIP1, WWP2, XKR5, XPO5, XPO7, XRCC3, YAP1, YBEY, YBX3, YIF1A, YKT6, YPEL1, YTHDF3, ZACN, ZBTB20, ZBTB24, ZBTB42, ZBTB45, ZBTB49, ZBTB7C, ZC2HC1A, ZC3H12D, ZC3H3, ZCCHC2, ZCCHC7, ZDHHC7, ZDHHC8, ZFAND1, ZFAND2A, ZFAND3, ZFP28, ZFP91, ZFPM1, ZFTRAF1, ZFYVE21, ZFYVE28, ZHX3, ZIC1, ZIC2, ZIC4, ZIC5, ZNF132, ZNF140, ZNF143, ZNF205, ZNF212, ZNF213, ZNF217, ZNF219, ZNF236, ZNF276, ZNF280A, ZNF280B, ZNF300, ZNF316, ZNF335, ZNF341, ZNF345, ZNF366, ZNF385C, ZNF385D, ZNF398, ZNF446, ZNF451, ZNF467, ZNF469, ZNF511, ZNF513, ZNF516, ZNF524, ZNF532, ZNF567, ZNF569, ZNF576, ZNF579, ZNF584, ZNF596, ZNF638, ZNF639, ZNF653, ZNF74, ZNF775, ZNF786, ZNF8, ZNF839, ZNF853, ZNHIT3, ZNRD2, ZNRF2, ZSWIM8, ZXDC
